Gene lists read by software from the paper's tables and supplementary files (Rummagene). Names were converted to human gene symbols, whatever the organism studied; row order is not kept.

Genes (63): ABO, ADAMTS18, ALG9, ATL1, ATP2B2, BCO1, CARS2, CCL3L1, CD44, CEL, CEP164, CES1, CFH, CFHR1, CFHR3, CHRNA7, COL4A2, COX10, CPT1C, CYP2A6, DNAH5, DOCK8, DPY19L2, DPYD, FBXO31, FCGR2B, FCGR2C, FCGR3A, FCGR3B, FKBP5, FRRS1L, GJA5, GJA8, GNB1, GPHN, GYPB, H6PD, HLA-A, HYDIN, ING1, KANSL1, KIR3DL1, MIPEP, MOCS2, MSR1, PADI3, PCCB, PMP22, PNPT1, PPP2R1B, PREPL, PRODH, RHD, SLC25A24, STAG1, STRC, SYCE1, TACR3, TFG, TMEM231, TRAPPC9, TRIO, UGT2B17
Column: 41525_2020_Article_166.nxml--RefSeq_gene_symbol
Caption: to the hemolytic uremic syndrome, albinism, hereditary neuropathy, mental retardation, and ventricular fibrillation (Table **5**)  Tag-SNPs of bi-allelic deletionsCFHR1CFHR3LRMDAWNK1DPP6

Genes (5): CFHR1, CFHR3, DPP6, LRMDA, WNK1
Column: 41525_2020_Article_166.nxml--Gene
Caption: to the hemolytic uremic syndrome, albinism, hereditary neuropathy, mental retardation, and ventricular fibrillation (Table **5**)  Tag-SNPs of bi-allelic deletionsCFHR1CFHR3LRMDAWNK1DPP6

Paper: PMC7794582
